Source: Rummagene, which extracts columns of genes from supplementary tables. Genes are given as human symbols even where the study used another organism, and not in the table's order.

Genes (221): PPP1R15A, FKBP1B, NBR1, CAPN2, PRKAR1A, ATG16L2, PRKN, MTMR14, SPHK1, TM9SF1, RHEB, MAPK3, ATG5, DRAM1, EDEM1, GOPC, KLHL24, TUSC1, ERO1A, IKBKE, HSPB8, CASP1, MYC, GNAI3, CAPN1, WIPI1, DDIT3, RAB33B, UVRAG, FOXO3, PINK1, ERN1, EIF2AK2, BIRC5, ATG4C, WDFY3, ATG9A, ATG10, BNIP3L, NAMPT, TP63, RAF1, NKX2-3, RAB11A, HDAC6, ULK3, CXCR4, EIF4EBP1, RAC1, TP73, RPTOR, MAP1LC3B, BAX, PRKAB1, DLC1, P4HB, TBK1, VMP1, SAR1A, GRID2, BNIP1, PEX14, TSC1, CFLAR, SIRT2, RAB1A, DIRAS3, GABARAPL2, RB1, ATIC, STK11, HSP90AB1, PIK3C3, GRID1, RAB5A, EIF4G1, ATG2B, ITGB4, VEGFA, CASP3, RELA, SPNS1, GABARAP, ATG16L1, ULK1, ARNT, NCKAP1, IL24, SUPT20H, GAPDH, ATG7, PRKCD, TMEM74, ATG4D, NAF1, GAA, TSC2, CD46, MBTPS2, IFNG, SIRT1, ATG13, MAPK8IP1, CLN3, EGFR, ITGA6, CHMP4B, DAPK1, ATG4B, BECN1, RGS19, ST13, ATG3, IRGM, BAG1, ZFYVE1, SESN2, PIK3R4, TNFSF10, RPS6KB1, FOS, ATG14, SH3GLB1, EEF2K, SQSTM1, AMBRA1, ATG4A, ARSB, TP53INP2, DAPK2, HIF1A, CX3CL1, KIF5B, CAMKK2, CTSL, RACK1, IKBKB, BID, BAG3, APOL1, LAMP1, DNAJB9, CAPN10, MAPK1, CASP8, LAMP2, PARP1, EIF2S1, BIRC6, TP53, HGS, EEF2, NRG3, MAP2K7, CANX, ITGA3, MAP1LC3C, ATF4, CDKN1B, PELP1, NLRC4, WDR45B, BCL2, ARSA, HSPA5, RB1CC1, ERBB2, PEX3, NFKB1, PTK6, MAPK8, MTOR, VAMP3, PTEN, NRG2, FAS, WDR45, PRKCQ, NPC1, ULK2, WIPI2, MAPK9, FOXO1, ATG9B, BCL2L1, MAP1LC3A, EIF2AK3, USP10, FKBP1A, NFE2L2, ATG101, MLST8, NRG1, ATG12, HSPA8, CHMP2B, BAK1, HDAC1, RAB7A, ITGB1, SERPINA1, FADD, ATG2A, VAMP7, CDKN2A, CCR2, RUBCN, CCL2, ITPR1, CDKN1A, CAPNS1, PEA15, GABARAPL1, CTSD, RAB24, DNAJB1, CASP4, CTSB, ATF6, CALCOCO2, BNIP3
Column: aging-14-204097-s001.xls-Sheet1-Unnamed_1
Caption: Data. The Human Autophagy-dedicated Database (HADb; http://www.autophagy.lu/autophagy.html) was used to search for autophagy-related genes (**Supplementary Material 1**)

Paper: PMC9550247
